Paper: PMC10781130
Gene lists read by software from the paper's tables and supplementary files (Rummagene). Names were converted to human gene symbols, whatever the organism studied; row order is not kept.

Column: hc9-8-e0361-s001.docx-0-Gene
Caption: SUPPLEMENTARY MATERIAL
Genes (6): CARS2 DGUOK MPV17 POLG POLG2 TRMU
